Paper: PMC8505379
Source: Rummagene, which extracts columns of genes from supplementary tables. Genes are given as human symbols even where the study used another organism, and not in the table's order.

Column: 415_2021_10552_MOESM5_ESM.docx-0-Online_Resource_5_Genes_included_in_the_Next_Generation_Sequencing_panel_1
Caption: Supplementary Online Resource 5. Genes included in the Next Generation Sequencing panel (DOCX 20 KB)
Genes (22): APOA1, ATP1A1, BSCL2, DNM2, EGR2, GARS1, GDAP1, GSN, HINT1, HSPB1, HSPB8, LITAF, LRSAM1, MFN2, MME, MPZ, NEFH, NEFL, PMP22, RAB7A, SH3TC2, TTR
